Paper: PMC9899438
Source: Rummagene, which extracts columns of genes from supplementary tables. Genes are given as human symbols even where the study used another organism, and not in the table's order.

Column: peerj-11-14827-s010.xlsx-mutations_list-Unnamed_1
Caption: Using NGS technology, we detected and analyzed the gene mutation profiles in HGSOC patients (**Table S1**)  Gene mutation profiles in HGSOC patients  Click here for additional data file
Genes (273): ABL1, ABL2, AKT1, AKT2, ALK, AMER1, ANKRD11, APC, AR, ARAF, ARFRP1, ARID1A, ARID1B, ARID2, ARID5B, ASXL1, ASXL2, ATM, ATR, AURKB, AXIN2, AXL, BAP1, BARD1, BCL6, BCOR, BLM, BRAF, BRCA1, BRCA2, BRD4, BRD7, BRIP1, BTK, CALR, CARD11, CASP8, CBFB, CBL, CCND1, CCND2, CCND3, CCNE1, CD274, CDH1, CDK12, CDKN1A, CDKN1B, CDKN1C, CDKN2A, CDKN2B, CDKN2C, CHD1, CHD2, CHD4, CHEK1, CHEK2, CIC, CRKL, CSF3R, CSMD3, CTCF, CTNNB1, DAXX, DCUN1D1, DICER1, DNMT3A, EGFR, EMSY, EP300, EPCAM, EPHA2, EPHA5, EPHA7, EPHB1, ERBB2, ERBB4, ERCC3, ERCC4, ERCC5, ERG, ERRFI1, ETV6, EWSR1, EZH2, FAM13C, FANCA, FANCD2, FANCE, FANCI, FAT1, FAT3, FGF12, FGF14, FGF19, FGF23, FGF3, FGF4, FGF7, FGFR1, FGFR2, FGFR3, FGFR4, FH, FLT1, FLT3, FLT4, FOXA1, FOXL2, FOXO1, GATA2, GLI1, GNAS, GRIN2A, GRM3, GSK3B, H1-2, H3-3A, H3-5, H3C11, H3C2, H3C4, HDAC4, HGF, HNF1B, IDH1, IDH2, IGF1R, IKBKE, IL7R, INHBA, INPP4A, IRF2, JAK1, JAK2, JAK3, JUN, KDM5A, KDM6A, KDR, KEL, KMT2A, KMT2C, KMT2D, KRAS, LRP1B, LYN, MAGI2, MAP2K1, MAP2K2, MAP2K4, MAP3K1, MAP3K13, MDC1, MDM2, MED12, MEF2B, MEN1, MET, MITF, MLH3, MPL, MRE11, MSH2, MSH6, MST1R, MUTYH, MYC, MYCL, MYCN, MYD88, NBN, NCOA3, NF1, NF2, NFKBIA, NOTCH1, NOTCH2, NOTCH3, NOTCH4, NRAS, NSD1, NSD2, NTRK1, NTRK2, NTRK3, NUP93, PAK1, PALB2, PARP3, PAX5, PBRM1, PDCD1LG2, PDGFRA, PDGFRB, PGR, PIK3C2G, PIK3CA, PIK3CB, PIK3CG, PIK3R1, PIK3R2, PIM1, PLCG2, PMS1, PMS2, POLE, PPP2R1A, PRDM1, PREX2, PRKDC, PRKN, PTCH1, PTEN, PTK2, PTPRD, PTPRS, PTPRT, RAC1, RAD52, RAD54L, RANBP2, RB1, RBM10, RECQL4, RET, RHOA, RICTOR, ROS1, RPA1, RPS6KA4, RPS6KB2, RPTOR, RUNX1, RUNX1T1, SDC4, SDHA, SDHB, SETD2, SF3B1, SMAD3, SMARCA4, SMARCB1, SMO, SOX10, SOX17, SOX2, SPOP, SPTA1, SRC, STK40, TAF1, TBX3, TERT, TET2, TIPARP, TMPRSS2, TOP1, TP53, TP63, TSC1, TSC2, TSHR, U2AF1, VEGFA, VEGFB, VHL, WRN, WT1, XIAP, ZFHX3, ZNF217, ZNRF3
